Gene lists read by software from the paper's tables and supplementary files (Rummagene). Names were converted to human gene symbols, whatever the organism studied; row order is not kept.

Genes (340): ACYP1, CD93, IRF8, MAGOHB, ANP32A, NDUFS4, SLC38A4, FIRRM, PIGL, OPN1SW, TNFRSF8, RPRD1B, DDB1, ACP3, HOXD11, GSK3B, PAK1, RAB31, CLPX, NUMB, KPNB1, SDCBP, CYRIA, TP63, FOXN4, TBC1D1, SERPINB8, EIF3H, KLHL18, CHST15, TMEM92, RTN3, TRAF5, SHANK2, RMND5A, F11R, ABCG1, ITGB7, KCNE3, EIF3M, LRRC4, KASH5, SOS2, LRP2BP, TBC1D30, ABHD2, DZIP1, ORAI2, FGFR1, RSPH3, CD99, GOLGA2, SLC12A6, TRAT1, HSPA14, RERE, EIF5A2, GLUL, KDM6B, VDR, TPM3, NCF2, LEAP2, RUNDC1, WASF2, SPOCK3, FLT4, RAB7A, CMIP, TRNAU1AP, IGF2R, EDNRB, TRAFD1, PPP3CC, RNF19B, BRD4, BASP1, OPA3, RPS3, CAPN3, IL20RA, RALBP1, MRPS23, PDCD2L, APMAP, CXorf65, MYO3B, COL17A1, FBLIM1, TIRAP, TMEM116, CDK14, MSR1, SH3BP5L, PVR, MRPL39, ANTXR2, BST1, GTF3A, HECW2, EIF3K, BORA, SLA, NUP42, DNAH10, ARID3A, IL2RA, ADSL, BTG3, VPS45, LPIN2, ETNK1, FOXO3, COA1, AQP2, OPHN1, MYBL1, RWDD2B, PLEKHO2, ABCA13, UBN1, CMC1, TRNT1, KIAA0930, NIT2, LMTK2, STX11, MRPS25, GNS, TRIB1, ZFAND3, METTL5, PAPPA2, SEC14L1, AICDA, RAB5C, PRCP, C11orf87, CTPS1, RRAGC, DCUN1D5, TRMT13, TASOR, DCHS2, CTNNA3, PCDHB11, RHOBTB1, NUP88, WAC, TRDMT1, CPQ, SSH1, CILP2, BCAR1, RAD52, MEFV, WLS, CLEC5A, NOP58, MCU, PICALM, MBD2, BAIAP2, TXNDC15, H6PD, TIA1, POLR2K, DTWD1, MSI2, CCDC50, CPD, ALG5, MME, PCYOX1L, PDPK1, PTPRJ, ABL2, TPD52, COMMD7, DGKE, CSNK2A2, PPIL3, NADK, U2SURP, TMCC1, RASSF2, ZBTB20, CBX1, SORBS1, ERG, ZNF57, PAK2, TADA2B, PCDHGB7, PYROXD2, CD86, OLR1, CACUL1, RTF1, RAB3D, KIF13A, PPP1R3D, DNAJB8, RCOR1, LETMD1, LAMP2, NCOR2, SPDEF, VPS29, MMP9, STAB2, PRUNE2, SDS, DCLK1, WNK1, MEF2D, FBN2, SHROOM4, STK4, CNTLN, UBR2, ORMDL1, CCPG1, MOS, CDK5R2, VSIG4, ISLR2, RPL11, C5AR1, EXOSC8, CBL, H1-0, PSEN1, ZNF268, HM13, RAPGEF2, IL24, TRAF4, DPY19L4, R3HDM4, METTL23, TMEM127, CDC42EP4, KDM4B, RNF145, CDK19, MEGF9, RNF24, RPAP2, NCOA2, DDX3X, FBLN2, SIGMAR1, C1orf174, PSME3, SNX27, PCSK2, PTPRE, APH1B, CD2, NUP43, NUDT13, MAPK1, P2RX5, AMZ2, LINGO3, RNF151, IQCB1, HLA-DPA1, TLE4, FKBP11, NSMCE4A, PACSIN2, NR2C1, DYNLT5, DNHD1, DNAJC5, RAB27A, ASIC1, DAB2IP, SREBF1, NDEL1, MLPH, SLC27A2, NRBF2, MRPL1, DPYD, SPRED2, ATP6V1B2, PMS1, HEY1, IL6R, TBL1X, TP53RK, ATOSB, URI1, MLXIPL, PLA2G3, TMEM50B, ACSS3, KIAA0319L, BIRC3, RNASEL, RBIS, EVI2B, CEACAM1, PDLIM4, EXTL3, OXA1L, TMX4, IGFBP5, NDUFA9, GNB5, DIMT1, GNL3L, POP5, PAPSS2, MRPS22, TIMM17A, ANKLE2, FGF3, GFRA2, STAT3, FARSB, ITGB3BP, CSF2RA, FOSL2, PNO1, BMP2, GAB2, GABBR2, FBXL20, ODF2L, VWA3B, SACK1C, CD82, CPM, VAV3, BCL2L13, CTSG
Column: media-2.xlsx-Table_Figure_1_a-Unnamed_10

Genes (97): VRTN, CEBPA, GAS6, KLHL40, CCR6, CT83, GMCL2, IL37, ZNF878, DEFB130A, APOL5, SPATC1, PDCD1LG2, CCDC93, MAGEA2B, OR10S1, SLC25A52, PLEKHO1, DEFB130B, MYL2, MAGEA2, PITX1, H1-1, OTOP3, PASD1, CATSPERH, CD2, ISLR, OR2B2, LGALS2, DEFB116, TMEM247, UGT2B28, TMEM174, OVOL1, EBLN1, ERVV-2, UCN2, NR0B2, ORAI3, TAS1R3, HBG1, LGALS12, SACK1E, BICDL2, P2RX1, PDE6G, NPW, OR14A16, TINAG, IL1R2, IL2RB, DNAJB8, TEX50, IFNA2, SULT6B1, XAGE5, TMEM190, HMGXB4, ZNF12, PIEZO1, ASCL2, KRT33A, TNNC1, OR52W1, ACTL7A, CT45A3, OR4N5, SMIM32, PPP1R21, GPR152, CLPSL2, OR1L1, MID1IP1, PRB3, KLHL30, KRTAP3-1, CENPK, H4C4, PLA2G2D, DEFB126, OR51A2, SACK1C, S100A8, PTGER1, LCE2D, CYP2A13, RNF148, PBK, CDK11A, GSC, OR2D2, CCDC188, TCL1B, NR0B1, CXorf58, ELOVL3
Column: media-2.xlsx-Table_Figure_1_a-Unnamed_14

Genes (263): RWDD2B, LRFN2, RCC1, PPP2R3B, KDM5D, SERPINA1, CHML, ICAM1, TAGLN2, ZFY, HS3ST3B1, PLSCR1, CD40, ZBED1, LTBR, ABCC6, IFITM3, C11orf91, ACVRL1, GCKR, SFN, NLRC5, SLC22A14, TMEM79, POLE2, C2orf15, KCNE4, GPRC5A, PDLIM4, IRF9, HAP1, COX19, BCL6, TNFRSF10D, RGL3, COA1, TRNAU1AP, RASGRP4, METTL16, EIF1AD, CPNE1, CGAS, ACSL5, C1R, IFI16, IRF1, NPR3, NOP2, TGM2, GJA3, CDKN1A, PSMG4, PHOSPHO2, HLA-DQB1, TMEM216, IFITM2, PML, C2, CLEC18B, CCSER1, HSP90AA1, STAT3, PLIN2, CASP1, TULP3, AOC2, TNFRSF12A, TRIB2, DERL3, OSMR, ABCB10, GSDMD, BOC, ITGB3, NUDT17, PRLHR, EPHA2, FREM2, COL4A1, CHI3L1, SNAI1, ABHD14B, MUC1, ZNF180, BCO1, NOS3, PLK1, TNIP2, MTMR7, TDP2, TMBIM1, LIMK2, MC1R, TUBB6, BAG3, SHMT1, STC1, SCN7A, DDX3Y, MROH6, IL18BP, KCNN4, LILRB3, GPR4, TIMP1, ITGA5, MYD88, RCAN2, SLC11A1, PSMB9, MAP2K3, ASMTL, STXBP2, TBX19, GPR35, CARD19, NTN4, EPOR, SBNO2, APOL6, RUNX3, DEPP1, RSAD1, IL1R1, SLC26A6, MPV17, SLCO4A1, HLA-E, RALGDS, LAT2, TMPRSS3, ZNF878, IL15RA, ZNF761, IL10RB, ALPK1, ITPKC, FRMD6, THRSP, RHBDF2, NFKB2, CEACAM19, MAP3K14, SAMD5, CISH, P2RY6, ABHD4, KDM5C, AQP12B, SLC50A1, SERPING1, GCNA, NME2, ANGPT2, SERPINH1, TRIM47, DLX4, HLTF, MKNK2, CD44, COL4A2, PSPC1, TBL1Y, ADO, HDAC7, PXN, MSLN, CP, ANXA1, USP9Y, CITED2, SPR, RBMS2, INHA, MLKL, A4GALT, CDH5, HMOX1, ADAMTSL4, FES, YBX3, PUDP, MSN, SMTNL1, KCNS3, KCNJ16, CLIC1, C4orf50, VTI1A, RELA, TAP1, CASP4, RAPH1, OSM, C1S, SLC25A34, ADAMTS9, TPRA1, HDHD3, NPC1L1, ETV5, MLXIP, PODNL1, TEAD4, TYMP, PNP, TNFSF14, TMSB4Y, FANCG, BACE2, RAB5B, FCGR3A, TPST1, SOCS3, HSD3B7, ZFX, GRHL3, HELB, MICB, SEMA3F, EBI3, SPOCD1, IL4R, KLK14, MT1A, UTY, SELE, TNFRSF1A, PLAUR, EIF1AY, EFNA1, LBH, PCDH11Y, DUSP4, GALNT16, JAK3, TM4SF1, SLC17A9, SLC16A13, TRPV4, HDAC10, MYCBPAP, ZNF473, ZDHHC18, LIF, TP53, PYROXD1, C1orf226, TPD52L2, HYAL1, ANKRD33B, BCL3, SECTM1, KCNA3, RPS4Y1, STIP1, FERMT3, NLGN4Y, MICA, COLQ, MAFF, F11R, LDLR
Column: media-2.xlsx-Table_Figure_1_a-Unnamed_19

Genes (395): DLST, STAB1, HS6ST3, NEK7, SORCS3, FLRT1, ZSCAN9, NKAPL, STIMATE-MUSTN1, DARS2, HERC1, ZNF197, AP3B1, RSRC1, TAFA2, TAL1, ANKK1, PAX5, TMEM42, ROBO2, CACNA1E, FHIT, RBKS, CSE1L, VAMP2, AMIGO3, ASTN2, ERBB4, ZKSCAN4, ASXL3, MFAP3, GINM1, NAA11, CDH13, CCDC87, BSN, MSANTD1, RCN1, TCAIM, TTC12, CSMD3, LRMDA, LIN28B, NRG1, SMYD3, PTCH1, ADGRL3, OPCML, MED24, INPP4B, GRIA1, MEF2C, GPR137, CCDC91, SHANK2, CKB, FEN1, NICN1, PPP6C, FADS2, RERE, EYS, RTN1, PRR16, SUDS3, ZDHHC5, SAMD8, AREL1, HMGN4, CD40, RNF123, SAMD5, FOXP2, KIRREL3, CAMKV, ZNF660, STRA6, DENND1A, CTNND1, PCNP, MYRF, H2AC14, KLC1, DAG1, PCDHA3, NCAM1, C3orf62, LRP1B, RABEPK, PGBD1, TAOK3, ARIH2, CNOT4, ERC2, PCMT1, TCF4, TOPAZ1, MOB4, DYNC1I2, TRAF3, MAGI2, SPMIP7, RBM4, PACRG, BPTF, B3GLCT, PIP4P2, CPNE8, PRKN, ACVR1B, NTM, ESRRG, DND1, MED19, TYR, OLFM4, LST1, MAD1L1, PCLO, C17orf58, GMPPB, BCHE, LRFN5, FOXP1, SCYL1, MLEC, RAD51, DRD2, KIF15, STK24, KDM3A, SLC35D1, CDK4, FURIN, ITGB6, SGCD, CHML, BAHD1, UBA7, DENND1B, EXD3, LTBP3, PRKAR2A, A3GALT2, NDUFS3, H1-5, ZNF35, RANGAP1, BAD, SP9, STIMATE, CSMD1, H3C12, PRDM5, PSORS1C1, GTF2IRD1, H4C13, SGIP1, OR9Q1, TEF, ZSCAN12, NCS1, RHOA, OTX2, OR2B2, GPC5, TMEM106B, ASCC3, POGZ, L3MBTL2, OR12D3, KIF5A, WHR1, SAMD3, P4HTM, RBM5, ABT1, MPPED2, TRIM27, CDHR4, PLA2R1, PTPRD, OS9, PLCL1, HARS2, EEF1AKMT3, CDH9, PRSS16, ZNF184, INSYN1, RMDN3, ZKSCAN8, PCDHA2, CTNNA2, CCS, STK32A, TMX2, PCDHA4, ADCY2, METTL1, PSEN2, PRMT6, IK, PLCG1, ZFHX3, PAX6, NUP43, BTG3, LATS1, PPP2R2B, TRAIP, TRIM32, PDE4B, PCDH9, PCDHA5, PCDHA1, ADAM12, CNTNAP5, ITIH4, SGCZ, ESR1, LINGO1, TCTA, TSPAN31, AVIL, MEGF11, IHO1, NEGR1, TBCA, GRM5, CABP1, PCDHA6, GPX1, ZNF536, CACNA1C, CCDC71, CRB1, TMEM107, BTN1A1, GABRA1, LRP4, IGSF6, ATF6B, PDCL2, RPS6KA5, USP4, GIGYF2, SCAI, PMFBP1, NT5DC2, MR1, SFMBT1, ZNF322, KCNJ13, MACROD1, ETV1, ZMYND8, H3C11, MST1, SF3B1, SALL1, ACP2, FAM120A, ZNF852, KDM2B, SDK1, PPP3CC, ASIC2, KATNA1, TMEM165, CIRSR, WDR55, MARK3, COQ8A, PTPMT1, BAZ2B, CYP27B1, SHISA9, USP19, LRRC3B, ZFHX4, ELAVL2, UBE2M, MIER1, BTN3A3, TRMT61A, GPR155, PROX2, ARFGEF2, MBNL1, HARS1, ZCCHC7, MAML3, ARB2A, BTN2A1, NRXN1, NRDC, LAMB2, USP3, DDB2, CELF4, FANCL, RPS6KL1, PHF2, ADARB1, RBM14-RBM4, ZNF445, SERPING1, LSAMP, OTOA, FADS1, SHOX2, RFTN2, SOX5, TENM2, H2AC11, MYBPC3, FES, FAM120AOS, YLPM1, H2BC13, CLOCK, SNORC, ZNF165, ZSCAN31, EP300, ZC3H7B, CDH18, PSORS1C2, ZNF501, METTL9, CTNNA3, DCC, APEH, HSPE1-MOB4, CHADL, H2BC15, COA8, RAB27B, BANK1, MUSTN1, ZMAT2, CIMIP7, ZSCAN16, BTN3A2, TOX, ESR2, RBMS1, ZKSCAN7, VRK2, SPPL3, TMEM161B, ARHGAP1, SEMA6D, ARVCF, TOB2, TSFM, STAU1, XRCC3, PER1, NCOA5, HSPA1A, TMEM258, ZNF423, HSPD1, SLC17A3, RBFOX1, KLHDC8B, ZNF638, ZBTB37, GRM8, ZKSCAN3, ARHGEF25, H2AC16, SPRY2, CNTN5, EPHB2, GPC6, SELENOH, ATP1A3, IP6K1, TBC1D21, CLP1, BAG5, NOL4L, KIAA1143, DCDC1, COP1, QRICH1, ZNF502, KIF2A, GRM7, C6orf15, TRMT10C, IPO11
Column: media-2.xlsx-Table_Figure_1_a-Unnamed_24

Genes (15): SFN, RASGRP4, USP9Y, STXBP2, RPS4Y1, DDX3Y, TRPV4, PLIN2, IL18BP, IFI16, ICAM1, KDM5D, TGM2, SELE, KCNA3
Column: media-2.xlsx-Table_Figure_1_b-Unnamed_1

Genes (5): GSC, CCR6, OVOL1, UGT2B28, APOL5
Column: media-2.xlsx-Table_Figure_1_b-Unnamed_3

Genes (19): MAB21L2, GBP6, DDAH1, SOX6, PLN, TMCC2, ANGPTL1, CR1L, LRRC4B, ITGA11, KCNJ13, ZBTB20, HBD, ANGPT2, TUBB2B, C4BPA, FAM120B, RSAD2, KANK2
Column: media-2.xlsx-Table_Figure_1_c-Unnamed_28

Genes (137): AKIRIN2, RELA, IRF1, LPAR1, CCR2, TLR2, TNFRSF14, IL2RB, PTGER1, ASCL2, SIRPA, BCL6, TGFB2, SHISA9, TUBB2B, IL9, TMEM102, MSN, MAP3K14, PDCD1LG2, DCLK1, HYAL1, KLRF2, IFIH1, NR2C2, ACTL6A, UBR3, SLC11A1, MYD88, MARK4, PML, CD226, CR1L, ALPK1, TLR1, ANAPC7, GSDMD, IL15RA, MAPK8IP1, AGPAT2, NOD2, TGM2, CD40, TNFRSF1A, LRFN4, CCR6, STAT3, CARD19, BTN3A1, NCKAP1, IFITM2, MAB21L2, ICAM1, SYNJ2, IFITM3, CXCR4, PTPN11, F11R, GPR4, POU2F2, CASP4, IL3, TIMP1, LRRC4B, VCX, FEZ2, LTBR, RSAD2, ELANE, SELE, THOC2, SBNO2, IL23R, DLGAP4, SDK2, CCL20, MDGA1, CEBPA, HBD, S100A8, RUNX3, P2RY6, SOX6, TPPP, BTBD1, GAS6, ITGB3, NOS3, ST8SIA2, OSM, TNFAIP3, RARA, BOC, JAK3, TRPC5, NPTX1, OSMR, SHISA6, CD244, CASP1, NLGN4Y, PDGFC, DHX37, LDLR, IFI16, CCR7, PLA2G2D, CD2, TICAM2, PLSCR1, FBXL17, NLRP10, ACVR1B, CHI3L1, LGALS2, SECTM1, NFKB2, TAGLN3, CDK5RAP2, IFNA2, ANXA1, C4BPA, PDLIM4, CPNE1, TNFSF14, TNIP2, IL37, NR1H4, IL1R1, TYMP, IL4R, FERMT3, LACC1, CDH5, GBP6, HMOX1, PAX6
Column: media-2.xlsx-Table_Figure_1_d-Unnamed_8

Genes (17): PPP6C, TCF4, RBM4, SHISA9, NRDC, SORCS3, HARS2, NEGR1, STK32A, POGZ, MST1, MLEC, FLRT1, ARIH2, ACVR1B, USP19, PAX6
Column: media-2.xlsx-Table_Figure_3_a-c-Supplementary_information_The_Venn_diagrams_exhibit_input_of_the_number_of_shared_genes_identified_across_each_primary_dataset

Genes (6): CTNNA3, NUP43, RERE, PPP3CC, BTG3, SHANK2
Column: media-2.xlsx-Table_Figure_3_a-c-Unnamed_2

Genes (5): CHML, SAMD5, SERPING1, FES, CD40
Column: media-2.xlsx-Table_Figure_3_a-c-Unnamed_4; media-2.xlsx-Table_Suppl_Figure_2-Supplementary_information_including_counts_and_metadata_inputs_used_to_relative_effect_and_boxplot_with_t-test_Ramaker_R_C_et_al_2017

Genes (31): HARS2, NEGR1, SHISA9, NUP43, NRDC, STK32A, FES, POGZ, SHANK2, PAX6, CTNNA3, PPP6C, MLEC, USP19, RERE, BTG3, KCNJ13, CD40, CHML, H3C11, SERPING1, ACVR1B, RBM4, TCF4, MST1, SORCS3, ARIH2, OR2B2, PPP3CC, SAMD5, FLRT1
Column: media-2.xlsx-Table_Figure_3_d-Unnamed_1

Genes (99): PLCG1, BAD, KIRREL3, TCTA, MFAP3, LSAMP, TOB2, STAU1, PCNP, NCOA5, ZFHX4, TBC1D21, RBFOX1, SOX5, SHOX2, PAX6, KCNJ13, RTN1, TEF, RAD51, CDK4, FOXP2, ZDHHC5, ASTN2, MACROD1, CTNNA3, ZKSCAN3, CYP27B1, FURIN, ESR2, FHIT, RBM5, NRXN1, PRDM5, ARFGEF2, AVIL, RAB27B, CCS, CNTN5, GPC5, TRIM32, FLRT1, LATS1, SF3B1, QRICH1, KLHDC8B, FEN1, BTN3A3, TSPAN31, GABRA1, BSN, SEMA6D, TRIM27, CD40, BAZ2B, TAOK3, ZC3H7B, ZMYND8, LRFN5, UBA7, ZSCAN9, ELAVL2, TRAIP, SPRY2, DCDC1, AREL1, ASXL3, GRM7, SGIP1, TRAF3, ASIC2, NRG1, ADARB1, MED19, CCDC87, STK24, FES, ETV1, ZNF536, FADS1, HSPA1A, OTX2, RHOA, DAG1, RANGAP1, PCLO, PROX2, ACVR1B, OR12D3, ZNF445, VRK2, MYBPC3, CPNE8, PACRG, BTN2A1, PTPRD, MAML3, GPX1, GPR137
Column: media-2.xlsx-Table_Figure_7_b-Unnamed_8

Paper: PMC11463389
